Paper: PMC5823624
Gene lists read by software from the paper's tables and supplementary files (Rummagene). Names were converted to human gene symbols, whatever the organism studied; row order is not kept.

Column: oncotarget-09-9137.nxml--Gene
Caption: 17 validated paradoxical genes that have been previously associated with prognosis of other cancers: ADAM**2**  List of validated paradoxical genes whose association with cancer prognosis has previously been reportedADAM28ANGPT1CA2CD24DAB2HOXA5IL6KLF10MCL1NESNUSAP1PDZD2RGS17RUNX1T1SELC14L1SEMA5ASEPP1
Genes (16): CD24 SEMA5A RGS17 IL6 DAB2 ADAM28 RUNX1T1 NUSAP1 KLF10 CA2 ANGPT1 SELENOP MCL1 NES HOXA5 PDZD2

Column: oncotarget-09-9137-s006.xlsx-Association-Gene_Symbol
Caption: hypergeometric test. A list of all pathways and respective gene memberships is provided in **Supplementary Data 4**
Genes (65): NPR1 RUNX1T1 NFASC NFKBIA NCF2 COL10A1 GOLM1 TPBG GHR C7 FBXL7 DAB2 FABP4 PGM3 SOSTDC1 NES NPR3 HLX GPIHBP1 RGS2 ANGPTL1 TNS3 SEC14L1 AQP1 CD24 CA2 DENND3 DDR2 HOXA5 CASKIN2 ITPKB PRELP S100A4 RGS17 IL6 PPP1R12B MNDA KLF10 SELP FMO2 FABP5 AKT3 ADAM28 CSRP1 SPINT1 CLEC14A LMOD1 CD34 NEK7 NUSAP1 SELENOP ATP1A2 MCL1 PDZD2 RAMP3 RMI1 ELMO1 MEOX2 ANGPT1 ST6GALNAC2 THBS2 SORD SEMA5A RAPGEF5 SYNJ2
